Paper: PMC3947657
Gene lists read by software from the paper's tables and supplementary files (Rummagene). Names were converted to human gene symbols, whatever the organism studied; row order is not kept.

Column: v1.xml-Table_3-Gene
Genes (45): SEMA3C, IGF2, PIK3CG, SEMA3E, TFF3, FZD4, NTS, ALOX15, FST, GPC5, TFPI2, KIT, ITGA4, ACE2, PAEP, PTGFR, FMOD, FGF12, PRL, SUSD2, DCN, PDGFA, REN, NOG, HP, GC, ESM1, OSM, OLFM3, THPO, EPHA3, SSTR1, ABCB1, ANGPT1, LUM, TNFSF11, NOX4, PF4V1, PRKG1, CD36, IL6, MMP3, RXFP2, WTAP, SPON1
